Paper: PMC12391444 (part 1 of 2)
Gene lists read by software from the paper's tables and supplementary files (Rummagene). Names were converted to human gene symbols, whatever the organism studied; row order is not kept.

Column: 41392_2025_2367_MOESM2_ESM.xlsx-Supplementary_Table_1-Supplementary_Table_1_Datasets_used_for_target_gene_screening_in_Fig_1a_b
Genes (203): ACSL4, AFP, AKR1B10, AKR1B15, AKR1C3, ALDH3A1, ANLN, ANXA2, ASF1B, ASPM, AURKA, AURKB, BCAT2, BIRC5, BUB1, BUB1B, CAP2, CAPG, CCDC34, CCL20, CCNA2, CCNB1, CCNB2, CCT3, CD24, CD34, CDC20, CDC25C, CDC45, CDC6, CDCA3, CDCA5, CDCA8, CDK1, CDKN2A, CDKN2C, CDKN3, CDT1, CENPA, CENPF, CENPM, CENPW, CLDN15, CLGN, COCH, COL15A1, COL4A1, COL4A2, COX7B2, COXFA4L2, CPLX2, CST1, CSTB, CTHRC1, CYP17A1, DBNDD1, DCAF4L2, DKK1, DLGAP5, DTL, DTYMK, DUSP9, E2F1, ECT2, EEF1A2, EFNA4, ENAH, ENTREP3, EPS8L3, ESM1, EZH2, FABP5, FDPS, FEN1, FOXM1, FTL, G6PD, GBA1, GINS1, GLMP, GLUL, GMNN, GPAA1, GPC3, GPX2, GTSF1, HJURP, HMGA1, HMMR, HRCT1, HSP90AB1, HSPB1, IGF2BP3, IQGAP3, IRAK1, ITGA6, KIF20A, KIF23, KIF2C, KIF4A, KIFC1, KPNA2, KRTCAP2, LAMA3, LAMC1, LAPTM4B, LCN2, LYZ, MAD2L1, MAGEA1, MAGEA3, MAGEA6, MAGEC2, MAP2, MCM2, MCM3, MCM4, MDK, MELK, MKI67, MMP11, MND1, MUC13, MYBL2, NDC80, NECAB3, NEK2, NME1, NME1-NME2, NOTCH3, NQO1, NUF2, NUSAP1, OLFML2B, PAFAH1B3, PAGE4, PBK, PCLAF, PDZK1IP1, PEG10, PLK1, PLVAP, PRC1, PSMD4, PTTG1, RACGAP1, RBM24, RECQL4, REG3A, RFC4, RGS5, RNASEH2A, ROBO1, RPL8, RRM2, S100A10, S100P, SACK1D, SACK1H, SCAMP3, SEZ6L2, SFN, SLC22A11, SLC26A6, SMPX, SORT1, SPINK1, SPON2, SPP1, SQLE, SRXN1, SSR2, SSX1, STMN1, SULT1C2, TACC3, TCF19, TGM3, THY1, TK1, TKT, TLX1, TMEM106C, TMEM150B, TOP2A, TP53I3, TPM2, TPX2, TREM2, TRIM16, TRIM55, TRIP13, TROAP, TTK, TUBA1B, TXNRD1, UBD, UBE2C, UBE2S, UBE2T, UGT2B11, ZIC2, ZWINT

Column: 41392_2025_2367_MOESM2_ESM.xlsx-Supplementary_Table_1-Unnamed_8
Genes (599): ABCC1, ABCF2, ABHD12, ACD, ACER3, ACIN1, ACOT7, ACTR5, ACTR6, ADCK1, ADISSP, ADNP, AGA, AGBL5, AGO1, AGPS, AHSA1, AK2, AK6, ALG6, ANAPC5, ANGPT2, ANKRD27, ANLN, AP1B1, AP3D1, APEX1, APLP2, APPBP2, ARCN1, ARMC1, ASB1, ASF1B, ASNS, ASPM, ASTE1, ATG16L1, ATG5, ATP1B3, ATP2B1, ATP2C1, ATP6V1H, ATXN7L3, AURKA, AXIN1, BAK1, BAMBI, BAX, BAZ2A, BCAP29, BCAR1, BIRC5, BLTP2, BLTP3A, BMF, BRAP, BRAT1, BRD9, BRMS1L, BUD23, C1GALT1, C5orf22, CAD, CAPG, CAPZB, CARD10, CASP10, CASP2, CASP8, CBFB, CCAR1, CCDC124, CCDC134, CCDC198, CCDC22, CCNE1, CD276, CDC23, CDC25B, CDC27, CDC34, CDC42, CDC45, CDC6, CDC7, CDK16, CDV3, CENPM, CENPQ, CEP170B, CFTR, CGRRF1, CHCHD2, CHD8, CHGA, CHMP4B, CHPF2, CHRAC1, CLPTM1L, CNOT3, CNOT4, COASY, COG4, CPSF1, CRNKL1, CSNK2A1, CSNK2A2, CSTF2, CTCF, CTPS2, CTSA, CTTN, CWF19L1, CYB5R3, CYTH2, DAZAP1, DBF4, DCTN6, DDX1, DDX11, DDX18, DDX20, DDX49, DEPDC1B, DGKD, DHX35, DIMT1, DLGAP4, DMAC2, DNAJB6, DNAJC5, DNM1L, DNM2, DNTTIP1, DNTTIP2, DPM1, DTNBP1, DUSP12, DVL2, DYNLL1, E2F1, EDC4, EED, EEF1D, EIF2AK1, EIF2B3, EIF3B, EIF3D, EIF3I, EIF4G3, EIPR1, ELMO2, ELOA, ELOVL1, ENO1, ENTPD2, EPB41L2, EPDR1, ERCC1, ERGIC2, ERH, ERP29, ESF1, EXD2, EXOC1, EXTL3, FAM50A, FBL, FBXL19, FBXO42, FKBP14, FKBP1A, FKBP4, FNDC3B, FTSJ1, FUCA2, FUS, GANAB, GARS1, GCLM, GCN1, GDE1, GDI2, GEMIN2, GEMIN5, GEMIN8, GGA1, GGCT, GINS1, GLA, GNA11, GNAI3, GNB1, GOLGA3, GPC1, GRWD1, GSDME, GSK3A, GSK3B, GSPT1, GSR, GSS, GTF3C1, GTPBP1, GTSE1, GUCY2C, HCCS, HEATR6, HEXB, HLTF, HM13, HMGXB4, HMMR, HMOX1, HNRNPC, HNRNPH3, HNRNPL, HNRNPM, HOMER3, HSDL1, HSF2, HSP90AA1, IDH3B, IFT25, IFT52, IMPDH1, INTS13, IPO11, JKAMP, JMJD6, JOSD1, KCTD17, KDELR1, KDELR3, KDM1A, KDM4A, KIAA0930, KIF2A, KIF4A, KITLG, KNOP1, KPNA6, KXD1, LAMB1, LAPTM4B, LASP1, LGALS1, LSG1, LSM5, LYPLA2, LYRM2, LZTR1, M6PR, MANBAL, MAP4, MAPK1, MAPK3, MAPKAPK5, MAPRE1, MARK2, MAST2, MBD3, MCM2, MCM4, MCM5, MCM6, ME1, ME2, MED15, MED17, METTL1, METTL13, METTL2A, MICALL1, MID1, MKNK1, MKRN2, MLH1, MMP9, MRE11, MRGBP, MRPS35, MRTO4, MSANTD3, MSH2, MSL3, MTA3, MTAP, MTMR2, MTPN, MYBL2, NAGPA, NANS, NCAPD2, NCAPH2, NCDN, NDC1, NDC80, NDE1, NDRG1, NDRG3, NDUFAF7, NELFCD, NFYA, NFYC, NLE1, NOP14, NOP16, NOP56, NOP58, NR1H3, NRDC, NSFL1C, NUB1, NUDC, NUDT1, NUP37, NUP93, OAZ1, OGFOD1, OIP5, ORC1, OSTM1, OXCT1, PABPC1, PABPC4, PABPN1, PACC1, PACSIN2, PAF1, PAFAH1B3, PALS1, PAPOLA, PARP12, PCNP, PDAP1, PDCD2, PDK3, PDRG1, PES1, PFDN4, PFKP, PFN2, PGK1, PGS1, PHF20, PHF5A, PHKA2, PHRF1, PIGS, PIGU, PIK3CB, PKM, PLEKHA4, PLIN3, PLOD1, PMS1, PNN, POLA1, POLA2, POLD1, POLD3, POLR1A, POLR1F, POLR3H, POMGNT1, POMT2, POP1, POP4, PPIE, PPP1R12A, PPP1R15A, PPP2R1A, PPP2R5B, PPP5C, PPP6R1, PRELID3B, PRMT5, PRPF31, PRR11, PSEN1, PSMA7, PSMB5, PSMD7, PSME4, PTBP1, PTCD1, PTHLH, PUM2, PUM3, PUS7, PXN, PYGB, QSER1, RAB10, RAB11FIP3, RAB5IF, RAB7A, RABL2B, RAD18, RAD51, RAE1, RALA, RANBP1, RANGAP1, RAP1GAP, RASSF1, RBBP7, RBFA, RBM22, RBM27, RBM28, RBM5, RFC2, RHOA, RNASEH2A, RNF10, RNF216, RNF24, RP2, RPA3, RPAP3, RPS5, RRAGD, RRP12, RRP15, RTF2, RUFY3, SACK1D, SAR1A, SARS1, SART3, SCARB1, SCMH1, SEC22C, SEC61A1, SEMA3F, SEMA6A, SENP1, SEPHS1, SETD1A, SF3A2, SF3B2, SH3BP1, SH3GLB1, SLC1A5, SLC25A39, SLC25A40, SLC35A2, SLC35H1, SLC66A1, SLC7A8, SMAP2, SMARCB1, SMARCD1, SMCHD1, SMG9, SMOX, SMS, SNAPC2, SNRNP40, SNRPA, SNW1, SNX24, SNX5, SNX8, SPAG5, SPAST, SPDL1, SPTLC2, SRPK1, SRRD, SRRT, SSBP1, SSH1, STARD3NL, STARD7, STK4, STRAP, STRN4, STX7, STXBP2, SUCO, SUGP2, SZRD1, TACC3, TAF2, TAF6, TBC1D22A, TBCB, TBPL1, TCF20, TCF3, TCOF1, TDP1, TEAD2, TFAP4, TFE3, TFPT, TFRC, THOC1, THOC5, TIGAR, TIMCC, TIMM21, TIMM9, TIPIN, TM9SF4, TMC5, TMEM101, TMEM147, TMEM98, TNPO1, TNPO3, TOMM22, TOMM34, TOP2B, TOX4, TPD52L2, TPR, TPX2, TRAPPC3, TREM2, TRIB3, TRIP13, TRIT1, TRMT6, TRMU, TRPC4AP, TSG101, TSPAN15, TSPO, TTC22, TTC27, TTC39A, TTI1, TTLL1, TTLL12, TUBG2, TULP3, TXLNA, TXLNG, TXNL1, U2AF2, UBE2D1, UBE2I, UBE2T, UBL4A, UBR5, UBR7, UFD1, UGGT2, UIMC1, UNG, USB1, USH1C, USP13, USP14, USP48, UTP18, VEZT, VMP1, VPS35, VPS50, VRK1, VRK2, VTA1, WAC, WASHC2A, WBP11, WDR3, WDR76, WDR91, XPO1, XRCC1, XRCC5, XRN2, YBX1, YIPF1, YY1, ZC3H15, ZC3H3, ZC3HAV1, ZC3HC1, ZFP64, ZFR, ZFYVE26, ZIC2, ZMPSTE24, ZMYND8, ZNF195, ZNF207, ZNF213, ZNF343, ZNF37A, ZNF516, ZW10, ZXDC, ZZZ3

Column: 41392_2025_2367_MOESM2_ESM.xlsx-Supplementary_Table_1-Unnamed_9
Genes (16): ASPM, AURKA, CAPG, CDC6, CENPM, E2F1, HMMR, KIF4A, LAPTM4B, MCM2, MCM4, NDC80, PAFAH1B3, TACC3, TPX2, TRIP13

Column: 41392_2025_2367_MOESM2_ESM.xlsx-Supplementary_Table_1-Unnamed_11
Genes (667): A1BG, A2M, AADAT, AASS, ABAT, ABCA6, ABCA8, ABCA9, ABCB4, ABLIM3, ACAA1, ACAA2, ACADL, ACADM, ACADS, ACADSB, ACAT1, ACKR5, ACMSD, ACOT12, ACOX2, ACSL1, ACSL5, ACSM2A, ACSM3, ACSM5, ADAMTS1, ADAMTS13, ADAMTSL2, ADCY1, ADGRG6, ADGRG7, ADH1A, ADH1B, ADH1C, ADH4, ADH6, ADIRF, ADRA1A, AFM, AGPAT2, AGTR1, AGXT, AGXT2, AHSG, AKR1D1, AKR7A3, AKR7L, ALB, ALDH1B1, ALDH2, ALDH6A1, ALDH8A1, ALDOB, ALPL, AMDHD1, ANG, ANGPTL1, ANGPTL3, ANGPTL4, ANGPTL6, ANXA10, AOX1, APCS, APOA1, APOA4, APOA5, APOC3, APOC4, APOF, AQP3, AQP7, AQP9, ARG1, ARHGEF26, ASGR2, ASPA, ASPDH, ASPG, ASPN, ASS1, ATF3, ATF5, ATOH8, AZGP1, B3GAT1, BBOF1, BBOX1, BCHE, BCKDHB, BCO2, BDH2, BGN, BHMT, BMPER, C11orf96, C14orf180, C1QTNF1, C1R, C1RL, C1S, C1orf162, C6, C7, C8A, C8B, C9, CA2, CAMK2B, CAT, CBR4, CBS, CCBE1, CCDC152, CCDC198, CCDC3, CCL14, CCL19, CCL2, CCL21, CCL4, CCN1, CD14, CD163, CD1D, CD302, CD4, CD5L, CD69, CDA, CDC37L1, CDHR2, CDO1, CES4A, CETP, CFHR2, CFHR3, CFHR4, CFI, CFP, CFTR, CGREF1, CH25H, CHI3L1, CHRNA4, CHST4, CIDEB, CLDN10, CLEC1B, CLEC3B, CLEC4G, CLEC4M, CLRN3, CLTRN, CNDP1, CNGA1, CNTFR, COLEC10, COLEC11, CP, CPB2, CPEB3, CPED1, CPN1, CPN2, CPS1, CREB3L3, CRHBP, CRISPLD2, CRYAA, CSRNP1, CST7, CTH, CXCL12, CXCL14, CXCL2, CXCL6, CYP1A1, CYP1A2, CYP26A1, CYP2A6, CYP2A7, CYP2B6, CYP2C18, CYP2C19, CYP2C8, CYP2C9, CYP2D6, CYP2D7, CYP2E1, CYP2J2, CYP39A1, CYP3A4, CYP3A43, CYP3A7, CYP4A11, CYP4A22, CYP4F12, CYP4F2, CYP4V2, CYP8B1, DAO, DBH, DCN, DCXR, DEFB1, DEPDC7, DHODH, DHRS1, DIRAS3, DMGDH, DNAJC12, DNAJC25, DNALI1, DNASE1L3, DPT, DPYS, DTX1, DUSP5, DUSP6, ECHS1, ECM1, EDNRB, EGR1, EHD3, EHHADH, ENO3, EPB41L4B, EPHA2, EPHX2, EPO, ERRFI1, ESR1, ETFDH, ETNPPL, ETS2, EVA1A, EXOC3L4, F11, F12, F2, F9, FABP1, FAM110C, FAM13A, FAM163B, FAM180A, FBLN5, FBP1, FCGR2B, FCGR3A, FCN2, FCN3, FETUB, FEZ1, FGA, FGB, FGFR2, FGG, FGL1, FHL1, FITM1, FMO3, FNDC4, FNDC5, FOLH1, FOS, FOSB, FPR1, FTCD, FXYD1, FXYD2, FYB2, G0S2, GABARAPL1, GADD45A, GADD45B, GADD45G, GBA3, GBP1, GBP7, GC, GCDH, GCGR, GCH1, GCKR, GDA, GDF2, GEM, GGT5, GHR, GK, GLDC, GLS2, GLTPD2, GLYAT, GLYATL1, GNE, GNMT, GOT1, GPD1, GPM6A, GPT, GPT2, GRAMD1C, GREM2, GRHPR, GSPT2, GSTA1, GSTA2, GSTZ1, GYS2, GZMK, HAAO, HABP2, HAL, HAMP, HAND2, HAO1, HAO2, HBA1, HBA2, HBB, HEPACAM, HEPN1, HGF, HGFAC, HK3, HMGCL, HMGCS2, HMOX1, HOGA1, HP, HPD, HPGD, HPS3, HPX, HRG, HSD11B1, HSD17B13, HSD17B2, HSD17B6, HSPB6, ID1, ID2, IDNK, IDO2, IFITM1, IFITM10, IGF1, IGF2, IGFALS, IGFBP1, IGFBP3, IGLL5, IL13RA2, IL18R1, IL1B, IL1RAP, IL33, IL33R, IL4R, INHBC, INHBE, INMT, INS-IGF2, IRF8, ITIH1, ITIH4, ITLN1, IYD, JCHAIN, KBTBD11, KCNN2, KDM8, KHK, KLKB1, KLRB1, KRT19, KRT7, LCAT, LDHD, LDLR, LEAP2, LECT2, LEPR, LIFR, LILRB5, LIPC, LIPG, LPA, LRG1, LTBP4, LUM, LY6E, LY75-CD302, LYVE1, MAN1C1, MARCO, MASP1, MASP2, MAT1A, MBL2, MCC, MFAP3L, MFAP4, MFSD2A, MGLL, MME, MMUT, MOGAT2, MPC1, MPPED1, MS4A6A, MS4A7, MSRA, MST1, MT1A, MT1E, MT1F, MT1G, MT1H, MT1M, MT1X, MT2A, MTHFD1, MTTP, MUC6, MZB1, N4BP2L1, NAAA, NAT2, NAT8, NDRG2, NFKBIZ, NGFR, NNMT, NOCT, NPC1L1, NPW, NPY1R, NR0B2, NR1I2, NRAP, NTF3, NXF3, OAT, OGDHL, OIT3, OLFML3, ORM1, ORM2, OTC, OXT, PAIP2B, PALM2AKAP2, PALM3, PAMR1, PANK1, PBLD, PCK1, PCK2, PDE2A, PDGFRA, PDK4, PEMT, PEX11G, PFKFB1, PGLYRP2, PHGDH, PHLDA1, PHYH, PHYHD1, PIPOX, PLA2G2A, PLAAT3, PLAC8, PLG, PLGLB1, PLGLB2, PLIN1, PLIN2, PLIN4, PLIN5, PLPP3, PLSCR4, PNPLA7, PODN, POLR1E, PON1, PON3, PPARGC1A, PPP1R1A, PPP1R3B, PPP1R3C, PRELP, PRG4, PRNP, PRODH2, PROS1, PROZ, PRSS8, PSAT1, PTGDS, PTH1R, PVALB, PXDC1, PXMP2, PYROXD2, PZP, RAB25, RAMP3, RANBP3L, RASD1, RASGEF1B, RBP1, RBP5, RCAN1, RCL1, RDH16, RDH5, RETREG1, RGN, RGPD1, RHOB, RIDA, RIPOR3, RMDN2, RNASE4, RND3, RNF125, RNF152, RSPO3, S100A8, SAA1, SAA2, SAA2-SAA4, SAA4, SACK1F, SAMD5, SARDH, SC5D, SDCBP2, SDS, SEC14L2, SERPINA10, SERPINA11, SERPINA4, SERPINA7, SERPINB8, SERPINB9, SERPINC1, SERPINE1, SERPINF2, SERTAD1, SFRP5, SH3YL1, SHBG, SHMT1, SKAP1, SLC10A1, SLC13A5, SLC17A1, SLC17A2, SLC17A3, SLC19A3, SLC1A1, SLC22A1, SLC22A10, SLC22A7, SLC25A18, SLC25A47, SLC27A2, SLC27A5, SLC28A1, SLC2A2, SLC2A9, SLC38A2, SLC38A4, SLC39A14, SLC39A5, SLC46A3, SLC4A4, SLC51A, SLC6A12, SLC6A13, SLC7A2, SLCO1B1, SLCO1B3, SMIM24, SOCS2, SOCS3, SORL1, SPATA18, SPINT2, SPP2, SPRY2, SPRYD4, SPTBN2, SRD5A1, SRD5A2, SRGN, SRPX, ST3GAL6, STAB1, STAB2, STARD5, STEAP3, STEAP4, SULF2, SULT1A1, SULT1A2, SULT1E1, SULT2A1, TACSTD2, TAT, TBX15, TCF21, TCIM, TDO2, TENM1, TENT5A, TF, TFPI2, THBS1, THRSP, TIMD4, TJP2, TKFC, TLCD4, TM6SF2, TMEM220, TMEM25, TMEM45A, TMEM82, TMPRSS2, TNFRSF11B, TPPP2, TREH, TRIB1, TRIM15, TRIM22, TRPM8, TRPV4, TSLP, TTC36, TTR, TUBE1, UGP2, UGT2B10, UGT2B15, UGT2B7, UGT3A1, UPB1, UROC1, VIPR1, VMO1, VNN1, VSIG4, WDR72, WNT11, XDH, ZC2HC1C, ZFP1, ZFP36, ZG16, ZGPAT

Column: 41392_2025_2367_MOESM2_ESM.xlsx-Supplementary_Table_1-Unnamed_12
Genes (2069): A2M, AADAC, AAMP, AASS, ABAT, ABCA1, ABCA5, ABCA6, ABCA8, ABCB11, ABCB4, ABCC2, ABCC6, ABCD3, ABCD4, ABCG2, ABCG5, ABHD10, ABHD18, ABHD2, ABHD5, ABHD6, ABI3BP, ABLIM3, ACAA1, ACACB, ACAD8, ACADL, ACADM, ACADS, ACADSB, ACADVL, ACAT1, ACBD4, ACKR5, ACO1, ACOT13, ACOX2, ACOX3, ACP2, ACR, ACSL1, ACSL5, ACSM3, ACSM5, ACTC1, ACVR2B, ADAM20, ADAMTS13, ADAMTS2, ADAMTSL2, ADAMTSL3, ADAMTSL4, ADAP2, ADARB1, ADCY1, ADCY10, ADCY3, ADGRA3, ADGRB3, ADGRE1, ADGRG6, ADH1A, ADH1B, ADH1C, ADH6, ADI1, ADIPOQ, ADIPOR2, ADIRF, ADK, ADRA1A, ADRA2B, ADRB2, ADTRP, AFF1, AFG3L2, AFM, AGL, AGPAT2, AGTR1, AGXT, AHI1, AHSG, AHSP, AIFM1, AIRE, AK2, AK4, AKAP3, AKAP8L, AKIRIN1, AKR1C4, AKR1D1, AKR7A3, AKTIP, ALAD, ALAS1, ALDH1A3, ALDH1B1, ALDH1L1, ALDH2, ALDH4A1, ALDH5A1, ALDH6A1, ALDH7A1, ALDH8A1, ALDOB, ALKBH1, ALLC, ALPL, AMBP, AMFR, AMOTL2, AMT, ANG, ANGPTL2, ANGPTL3, ANGPTL4, ANK3, ANKRD46, ANKRD55, ANKS1A, ANO1, ANXA10, ANXA3, ANXA6, AOAH, AOC3, AOPEP, AOX1, APBA2, APBB3, APC2, APCS, APLNR, APOA1, APOB, APOC3, APOF, APOL1, APOL2, APOL3, APOL6, AQP3, AQP7, AQP9, AR, ARAF, ARG1, ARHGAP10, ARHGAP15, ARHGAP25, ARHGEF10L, ARHGEF6, ARID1A, ARID3B, ARID4A, ARL6IP1, ARL6IP5, ARMC6, ARSF, ARSL, ART4, ASAH1, ASB13, ASGR1, ASGR2, ASH2L, ASL, ASMTL, ASPA, ASPN, ASS1, ASXL2, ATF3, ATF7IP, ATF7IP2, ATG16L1, ATG2A, ATG9A, ATMIN, ATP4B, ATP5IF1, ATP6V0E2, ATP6V1B2, ATP7B, ATP8B4, AUTS2, AVPI1, AVPR1A, AVPR1B, AZGP1, B2M, B3GAT1, B3GNT4, BAAT, BACE1, BAG5, BAIAP2, BASP1, BAZ2B, BBOX1, BCAN, BCHE, BCKDHA, BCKDHB, BCKDK, BDH1, BDH2, BEST2, BGN, BHMT, BHMT2, BIN2, BLCAP, BLNK, BLTP1, BLVRB, BMERB1, BMP1, BMP10, BMP5, BMP7, BMP8A, BMP8B, BNC1, BNIP3, BPHL, BPIFA1, BSDC1, BST2, BTD, BTK, BTN3A1, BZW1, C11orf21, C11orf71, C1QA, C1QB, C1QTNF1, C1R, C1RL, C1S, C1orf21, C1orf50, C1orf54, C21orf91, C22orf31, C2orf42, C3, C4BPA, C4BPB, C5, C6, C7, C8A, C8B, C8G, C9, C9orf78, CA14, CA2, CA5A, CA7, CAAP1, CABP2, CACNA1F, CACNB2, CACNG2, CACNG5, CADM3, CALCOCO2, CALM1, CALML3, CAMK1D, CAMK1G, CAMK2B, CAMP, CAMTA2, CAND2, CAPN3, CARHSP1, CASP1, CASP9, CAST, CAT, CAVIN2, CBFA2T3, CBLN1, CBR4, CBX7, CCDC25, CCDC28A, CCDC69, CCDC90B, CCL16, CCL19, CCL21, CCL22, CCL23, CCL4, CCN1, CCNB1IP1, CCNH, CCNP, CCPG1, CCR1, CCR5, CCS, CCT6B, CCZ1, CD14, CD160, CD163, CD180, CD1D, CD244, CD247, CD300A, CD3E, CD4, CD40, CD40LG, CD48, CD53, CD5L, CD6, CD69, CD81, CD82, CD83, CD84, CD86, CDA, CDC14B, CDC37L1, CDC40, CDC42EP2, CDC42EP3, CDH15, CDH19, CDH20, CDHR2, CDHR5, CDK6, CDK9, CDKN1B, CDKN2AIP, CDO1, CDSN, CDX1, CEACAM21, CEACAM3, CEBPB, CELA3B, CEND1, CENPC, CEPT1, CERT1, CES2, CES3, CETP, CFAP20, CFAP74, CFB, CFD, CFH, CFHR2, CFHR4, CFHR5, CFI, CFLAR, CFP, CH25H, CHAD, CHD1, CHD9, CHI3L2, CHIT1, CHMP7, CHP1, CHRD, CHRM2, CHRM5, CHRNA6, CHRNA9, CHRNB2, CHST15, CHST8, CIDEB, CILP, CISH, CLBA1, CLC, CLCN5, CLDN14, CLDN17, CLEC10A, CLEC1B, CLEC2B, CLEC4E, CLEC4M, CLEC7A, CLINT1, CLK1, CLK4, CLMN, CLN5, CLN8, CLU, CLUH, CMC2, CNBP, CNDP2, CNGA1, CNNM3, COBLL1, COL13A1, COL4A3, COLEC10, COLEC11, COMT, COPZ2, COQ3, COQ4, COQ6, COQ9, CORO7, COX6A2, COX7A1, CP, CPA4, CPB2, CPEB3, CPED1, CPN1, CPN2, CPOX, CPS1, CPT2, CPTP, CRADD, CRAT, CRBN, CREBL2, CREM, CRHBP, CRIM1, CRISPLD2, CRMP1, CRY2, CRYBB1, CRYBG1, CRYGB, CRYL1, CRYM, CSAD, CSDC2, CSF1R, CSF3, CSRP1, CTBS, CTH, CTNNA3, CTNNBIP1, CTPS1, CTRB2, CTSF, CTSG, CTSL, CTSO, CTXND1, CUX2, CWC25, CX3CR1, CXCL12, CXCL14, CXCL2, CXCR1, CXCR5, CXCR6, CYB5A, CYFIP2, CYP1A1, CYP1A2, CYP26A1, CYP27A1, CYP2A13, CYP2A6, CYP2A7, CYP2B6, CYP2C18, CYP2C19, CYP2C8, CYP2C9, CYP2D6, CYP2D7, CYP2E1, CYP2J2, CYP39A1, CYP3A4, CYP3A43, CYP3A5, CYP3A7-CYP3A51P, CYP4A11, CYP4F11, CYP4F12, CYP4F2, CYP4F3, CYP7B1, CYTIP, DAAM2, DACH1, DAO, DAPK1, DBH, DBT, DCAF11, DCAF6, DCN, DCUN1D1, DCXR, DDB2, DDI2, DDN, DDR2, DECR1, DECR2, DELE1, DERA, DEXI, DGLUCY, DHODH, DHRS1, DHRS12, DHRS3, DHTKD1, DHX58, DICER1, DIO3, DIP2C, DIPK1A, DIRAS3, DIXDC1, DKKL1, DLC1, DLEC1, DMD, DNAAF1, DNAH3, DNAJA2, DNAJA4, DNAJB14, DNAJC12, DNAJC15, DNAJC16, DNAJC17, DNASE1L3, DNMBP, DNMT3L, DOC2B, DOCK10, DPEP2, DPF3, DPH5, DPP4, DPT, DPYD, DPYS, DRD1, DRP2, DSE, DSG1, DTX3, DUS2, DUSP1, DUSP10, DUSP2, DUSP6, DYNC1LI2, ECE1, ECH1, ECHDC1, ECHDC2, ECHDC3, ECHS1, ECI1, ECI2, ECM1, ECM2, EDAR, EDEM1, EDN1, EDN2, EDNRB, EFCAB14, EFCAB6, EFCC1, EFHD1, EFNB3, EGFR, EGR1, EGR2, EGR3, EHBP1, EHD3, EHHADH, EI24, EIF2AK2, EIF2B3, EIF4A1, EIF5, EIF5A, ELF2, ELK1, ELL2, ELOVL6, ELSPBP1, EMC6, EMILIN1, EML2, EML3, EMP2, ENDOG, ENGASE, ENO3, ENPEP, ENTPD5, EPB41L4A, EPB41L4B, EPB42, EPHA2, EPHA5, EPHB1, EPHB3, EPHX2, EPM2A, EPS8L1, ERAP1, ERBB4, ERCC5, ERLIN1, ERMAP, ESD, ESR1, ESR2, ESRP2, ESRRG, ETFA, ETFDH, ETHE1, ETNK2, ETNPPL, ETS1, ETS2, EVC, EVI2B, EXPH5, EXTL1, F11, F12, F13B, F2, F3, F7, F8, F9, FAAH, FABP1, FAH, FAHD2A, FAM107A, FAM13A, FAM149A, FAM162A, FAM8A1, FANCC, FARP2, FAS, FAT4, FAXDC2, FBLN5, FBP1, FBXO21, FBXO24, FBXO3, FBXO31, FBXO7, FCER1G, FCGR2B, FCGR2C, FCGR3B, FCGRT, FCHSD2, FCMR, FCN2, FCN3, FDX1, FDXR, FERMT2, FETUB, FEZ1, FGA, FGB, FGFBP1, FGG, FGL1, FGL2, FKBP2, FLT3, FMO2, FMO3, FMO4, FNDC3A, FNDC4, FOLH1, FOLR2, FOS, FOSB, FOXF1, FOXJ2, FOXO1, FPGS, FRMD4B, FRMD8, FSD1, FSHR, FTCD, FUCA1, FXN, FXYD1, FXYD3, FXYD5, FXYD6, FYB1, FYN, FZD4, FZD8, G0S2, G6PC1, G6PC2, GABARAPL1, GABARAPL2, GABRB2, GABRB3, GABRQ, GABRR2, GADD45A, GADD45B, GADD45G, GADD45GIP1, GALNS, GALNT14, GALR3, GALT, GAMT, GAN, GAS2, GAS6, GATA2, GATA3, GATM, GBA3, GBE1, GBP1, GC, GCAT, GCC1, GCDH, GCGR, GCH1, GCHFR, GCKR, GCLC, GCSH, GDAP1L1, GDF2, GDF5, GDF7, GDPD2, GFER, GFOD1, GFOD2, GFRA1, GGCX, GGT5, GHITM, GHR, GIMAP4, GIMAP6, GIP, GIPC2, GJB1, GJB3, GJB4, GK, GLDC, GLI3, GLOD4, GLP1R, GLRX, GLS2, GLT8D1, GLT8D2, GLUD1, GLYAT, GMFG, GML, GNA14, GNAO1, GNB3, GNE, GNG11, GNG3, GNG7, GNMT, GOLGA2, GOT1, GOT2, GP9, GPBP1L1, GPD1, GPER1, GPHN, GPLD1, GPM6A, GPM6B, GPR157, GPR173, GPR18, GPR27, GPR31, GPR52, GPR65, GPRASP1, GPRC5C, GPSM3, GPT, GRAMD1C, GRAMD2B, GRAMD4, GRB14, GREM2, GRHPR, GRPEL1, GSAP, GSDMB, GSPT2, GSTA3, GSTM1, GSTM5, GSTZ1, GTPBP8, GUCY1A1, GYG2, GYS2, GZMH, GZMK, H4C9, HAAO, HABP2, HACL2, HADH, HADHB, HAGH, HAL, HAMP, HAND1, HAND2, HAO1, HAO2, HBA2, HBB, HBD, HBEGF, HBG2, HCLS1, HCRTR1, HDAC6, HDHD5, HEBP1, HERC5, HERPUD1, HEY2, HGD, HGF, HGFAC, HIBCH, HIGD1A, HIPK1, HK3, HLA-DMB, HLA-DPB1, HLA-DRA, HLF, HLX, HMCES, HMGCL, HMGCS2, HMOX2, HMX1, HOXA3, HOXB1, HOXB2, HOXC5, HP, HP1BP3, HPD, HPN, HPR, HPS5, HPX, HRG, HSBP1, HSD11B1, HSD17B10, HSD17B2, HSD17B4, HSD17B6, HSD17B8, HSDL2, HSPB2, HSPB7, HTR1F, HTR6, HYAL1, HYDIN, IAPP, ICAM3, ICOSLG, ID1, ID2, ID3, IDH1, IER2, IFI16, IFIT1, IFITM1, IFNA4, IFNA6, IFNAR1, IFT122, IFT46, IFT88, IGF1, IGFALS, IGFBP1, IGFBP3, IGFBP4, IGFBP6, IGFLR1, IGK, IGSF9B, IL10, IL10RA, IL11RA, IL12RB1, IL13RA1, IL13RA2, IL17RA, IL17RC, IL18BP, IL18R1, IL18RAP, IL1B, IL1R1, IL1RAP, IL1RN, IL21, IL23A, IL2RB, IL33, IL36RN, IL4R, IL5RA, IL6R, IL6ST, IL7R, IMP3, ING1, ING3, ING4, INHBC, INO80D, INSIG1, INSIG2, INTS6, INVS, IPCEF1, IQGAP2, IRF4, IRF8, IRF9, IRS1, ISCA1, ISOC1, ISOC2, ITFG1, ITFG2, ITGA10, ITGA9, ITGAM, ITIH1, ITIH4, ITPK1, ITPR2, ITPRID2, JAK3, JCHAIN, JUN, JUNB, KAT2B, KAT8, KAZN, KBTBD11, KCNA1, KCNA5, KCNAB1, KCNAB3, KCND3, KCNG1, KCNJ5, KCNJ8, KCNK5, KCNMB4, KCNN2, KCTD12, KDM6B, KDM8, KDSR, KEL, KHK, KHSRP, KIAA0319L, KIF22, KIR2DL3, KIR3DL1, KIR3DL3, KLF11, KLF12, KLF15, KLF2, KLHL2, KLHL28, KLHL36, KLK10, KLK11, KLKB1, KLRB1, KLRC3, KLRD1, KLRF1, KLRG1, KMO, KREMEN2, KRIT1, KRR1, KRT2, KRT32, KRT76, KRT81, KRT84, KYNU, L2HGDH, LAG3, LAP3, LARP4, LARP7, LARS2, LAT2, LCAT, LCP1, LCP2, LDB2, LECT2, LEPR, LHB, LHPP, LHX1, LHX2, LHX6, LIFR, LIG4, LILRA2, LILRA3, LILRA4, LILRA5, LILRB1, LILRB2, LILRB5, LIME1, LIMS2, LIPC, LIPG, LMAN1, LMAN1L, LMF1, LMO7, LONP2, LONRF1, LPA, LPIN2, LPXN, LRAT, LRCH1, LRRC19, LRRC23, LRRC3, LRRC36, LRRFIP2, LRRN3, LRRTM2, LST1, LTBP4, LTC4S, LTK, LUC7L, LUM, LUZP1, LUZP2, LUZP4, LY6E, LY86, LYL1, LYPLA1, LYRM1, LYVE1, LZTFL1, MACO1, MACROD1, MAD1L1, MAF, MAFB, MAGEC2, MAIP1, MAN1C1, MAOA, MAOB, MAP2K1, MAP2K3, MAP3K5, MAPK10, MAPRE2, MARCO, MAS1, MASP1, MASP2, MAT1A, MBD4, MBL2, MBNL2, MBOAT2, MBTPS1, MCC, MCCC2, MCF2, MCFD2, MDN1, MED18, MEFV, MELTF, MEP1B, MERTK, METRN, MFAP3L, MFAP4, MFN2, MGAT3, MGLL, MGMT, MGST2, MIA2, MICU1, MINDY3, MKNK1, MLF2, MLN, MLPH, MLYCD, MMACHC, MME, MMP17, MMP19, MMP26, MMRN1, MMUT, MOCOS, MOGAT2, MORC3, MORN3, MPC1, MPDU1, MPDZ, MPG, MPPED1, MRC1, MRC2, MREG, MRM1, MRM3, MROH7, MRPL16, MRPL20, MRPL34, MRPL35, MRPL39, MRPL46, MRPS31, MS4A4A, MS4A6A, MSH3, MSMO1, MSRA, MSRB1, MST1, MT1E, MT1F, MT1G, MT1H, MT1HL1, MT1M, MT1X, MT2A, MT3, MT4, MTARC1, MTARC2, MTHFD1, MTHFD2L, MTMR4, MTMR9, MTNR1B, MTTP, MUC6, MUC8, MVK, MXI1, MXRA5, MYCBP2, MYCL, MYD88, MYH10, MYL2, MYL3, MYLK, MYO10, MYO16, MYO1B, MYO1F, MYO9A, MYOM2, MYOT, MYOZ1, MYOZ3, MYRIP, MZB1, NAAA, NAB2, NAGA, NAGLU, NAMPT, NAT1, NAT2, NAT8, NAXD, NCKAP1L, NCOR1, NCR2, NCR3, NCS1, NDEL1, NDRG2, NDST3, NDUFA5, NDUFAF1, NDUFB7, NDUFS3, NDUFV2, NEIL1, NET1, NEU3, NFATC3, NFATC4, NFE2L2, NFIL3, NGF, NGFR, NGLY1, NIT2, NKG7, NKX3-1, NMRK1, NMRK2, NNMT, NNT, NOAZFP, NOCT, NOL4, NOS1, NPC1L1, NPFFR1, NPR3, NPY1R, NQO2, NR0B2, NR1D2, NR1H3, NR1H4, NR1I2, NR1I3, NR3C2, NR4A1, NR4A2, NR5A1, NRIP1, NRN1, NRP2, NSMCE4A, NTF3, NTHL1, NTSR2, NUBPL, NUDT6, NUTF2, NXF1, NXF3, NXPH3, OARD1, OAT, OCEL1, ODF1, OGDHL, OLFML3, OMG, OPHN1, OR10H3, OR10J1, OR1E1, OR7A5, ORAI3, ORM1, OSBP, OSBPL10, OSBPL11, OSTF1, OTC, OXT, P2RX1, P2RX2, P2RY13, P3H2, PACSIN3, PADI1, PAFAH1B1, PAFAH2, PAH, PAIP2B, PALM2AKAP2, PAMR1, PAN2, PAOX, PAPPA2, PAPSS2, PARP3, PAX5, PAX8, PBLD, PCBD1, PCCA, PCCB, PCDH9, PCDHGB5, PCK1, PCK2, PCMT1, PCOLCE, PCSK6, PCTP, PCYOX1, PDE11A, PDE2A, PDE3A, PDE3B, PDE4DIP, PDE6B, PDE6G, PDGFC, PDGFRA, PDHA1, PDIA5, PDK2, PDK4, PDLIM2, PDLIM5, PDXDC1, PDZD7, PDZRN4, PECR, PELI2, PEMT, PER1, PER2, PER3, PEX11A, PEX12, PEX14, PEX19, PEX5, PEX5L, PF4, PFKFB1, PFKFB2, PGAP3, PGM1, PGRMC1, PGRMC2, PHACTR1, PHF10, PHF8, PHGDH, PHKB, PHLDA1, PHYH, PHYHIP, PIAS1, PID1, PIGV, PIK3C2G, PIK3CD, PIK3R1, PIK3R4, PINK1, PIP, PIPOX, PITPNA, PITPNM3, PJA2, PKD2, PKIG, PLA1A, PLA2G12A, PLA2G3, PLA2G5, PLAAT3, PLAAT4, PLAC8, PLCB2, PLCG2, PLEK, PLEK2, PLEKHF1, PLG, PLIN1, PLIN2, PLK2, PLK3, PLPBP, PLPP3, PLSCR4, PMEL, PMPCA, PNISR, PNMT, PNP, PNPLA3, PNPLA4, PNPO, POLR1E, POLR2C, POMC, PON1, PON3, POR, POU4F1, POU5F1B, PPA2, PPARA, PPARGC1A, PPBP, PPFIBP1, PPIF, PPL, PPP1R12B, PPP1R1A, PPP1R2C, PPP2R2A, PPP2R2D, PPP2R5C, PPP3CA, PPP3R1, PRB1, PRCP, PRDM12, PRDX3, PRELP, PREP, PRF1, PRG2, PRG4, PRKAG2, PRKAR2B, PRKCQ, PRKCZ, PRKRA, PRMT8, PRNP, PROC, PRODH2, PROS1, PROZ, PRPH, PRR5, PRRG2, PRRX2, PRSS53, PSAT1, PSD3, PSD4, PSMA2, PSMB10, PSME3IP1, PTCD2, PTCRA, PTER, PTGDR, PTGER1, PTGIR, PTGIS, PTGS1, PTGS2, PTH1R, PTP4A2, PTPN18, PTPN3, PTPRB, PTPRC, PTS, PVALB, PWWP3A, PXDC1, PXMP2, PYGL, PYHIN1, PZP, QDPR, QPRT, R3HCC1, R3HDM2, RAB14, RAB17, RAB20, RAB26, RAB2A, RAB33B, RAB3D, RAB3IL1, RAB40C, RAB8A, RAD54L2, RAG1, RAMP3, RANBP10, RANBP6, RAP2A, RAPGEF2, RARB, RARG, RARRES2, RASGRP2, RBKS, RBL2, RBM25, RBMS3, RBP1, RBP4, RCAN1, RCBTB2, RCL1, RCVRN, RDH16, RDH8, REC8, REEP2, REL, REM1, REPS2, RESF1, RETSAT, REV1, RFPL1, RFPL2, RFPL3, RFTN1, RGL1, RGN, RGS10, RHCE, RHEB, RHOB, RHOBTB2, RIC3, RIDA, RIMS1, RIN1, RIPK4, RITA1, RLIG1, RMND5B, RNASE4, RND1, RND3, RNF123, RNF125, RNF128, RNF130, RNF186, RORA, RORC, RPAP2, RPH3AL, RPL10, RPL38, RPL3L, RPP14, RPS28, RRN3, RS1, RSRP1, RTN4, RUNDC3B, RUNX3, RWDD2B, RXRA, RXRG, S100A12, S100A5, S1PR1, SAA4, SACK1E, SAG, SALL1, SAMD4A, SAP18, SAR1B, SARAF, SARDH, SAT1, SATB1, SC5D, SCARF1, SCG5, SCNN1B, SCP2, SCRG1, SDC1, SDC3, SDHA, SDHB, SDHD, SDR39U1, SDS, SEC14L2, SEC14L3, SEC14L4, SEC22B, SEC24B, SEC24D, SEC31B, SEC62, SECISBP2, SEL1L, SELE, SELENBP1, SELENOP, SELP, SEMA4C, SERINC1, SERINC3, SERP1, SERPINA10, SERPINA3, SERPINA4, SERPINA5, SERPINA6, SERPINA7, SERPINB10, SERPINC1, SERPINF1, SERPINF2, SERPING1, SESN1, SETD3, SF3B1, SFXN1, SGCD, SGF29, SH3BP2, SH3BP5, SH3GL3, SHBG, SHCBP1L, SHFL, SHLD2, SHMT1, SHPK, SIDT2, SIGIRR, SIGLEC1, SIGLEC7, SIK2, SIK3, SIL1, SIRT1, SIRT3, SIRT5, SKAP1, SLA, SLAMF7, SLC10A1, SLC11A1, SLC16A1, SLC16A10, SLC16A2, SLC16A4, SLC17A1, SLC17A2, SLC17A3, SLC19A3, SLC1A1, SLC1A2, SLC22A1, SLC22A14, SLC22A17, SLC22A7, SLC23A2, SLC25A10, SLC25A13, SLC25A15, SLC25A20, SLC25A37, SLC25A38, SLC25A4, SLC27A2, SLC27A5, SLC28A1, SLC29A3, SLC2A2, SLC2A9, SLC30A1, SLC30A3, SLC31A1, SLC31A2, SLC35A1, SLC35A3, SLC35D1, SLC37A4, SLC38A2, SLC38A4, SLC39A14, SLC44A1, SLC46A3, SLC47A1, SLC4A1, SLC4A4, SLC5A2, SLC5A3, SLC5A5, SLC5A7, SLC66A1, SLC66A2, SLC6A1, SLC6A12, SLC6A13, SLC6A16, SLC6A5, SLC7A4, SLC7A8, SLC8B1, SLC9A2, SLC9A5, SLCO1B1, SLCO1B3, SLCO2B1, SLCO3A1, SLIT3, SLN, SMAD6, SMAD9, SMARCA2, SMG1, SMIM14, SMPD1, SMPD3, SMPDL3A, SNED1, SNX10, SNX19, SOCS2, SOD1, SORBS1, SORBS2, SORD, SORL1, SOX5, SP100, SPAG7, SPAG8, SPART, SPATA2L, SPATA6L, SPG7, SPIN2A, SPMAP2, SPOCK2, SPP2, SPR, SPRY2, SPSB3, SPTB, SPTBN2, SPTBN4, SRD5A1, SRD5A2, SRGN, SRPK3, SRPX, SRRM2, SRSF4, SRSF5, SRSF7, SS18L1, SSX5, ST3GAL1, ST3GAL5, ST3GAL6, ST6GAL1, STAB1, STAB2, STAC, STAG3, STAP1, STARD13, STARD5, STARD8, STEAP3, STMN3, STOM, STRN3, STX12, STX8, SUCLG2, SULT1A1, SULT1A2, SULT1B1, SULT1E1, SULT2A1, SUN2, SUOX, SURF1, SVEP1, SYBU, SYNE1, SYNGR4, SYNJ2BP, SYT2, TAB2, TACO1, TAF9B, TAL1, TANK, TAPBPL, TAT, TBC1D2B, TBC1D9, TBX21, TBXA2R, TBXAS1, TCEAL4, TCF21, TCHH, TCIM, TCN1, TDO2, TECPR2, TECTA, TEK, TENM1, TENT5A, TENT5C, TERF2IP, TESK2, TEX13B, TEX264, TEX30, TFEB, TFR2, TGDS, TGFBR3, TGM5, THBD, THNSL2, THRB, THSD4, THYN1, TIAM1, TINAGL1, TJP2, TK2, TKFC, TLR6, TM2D3, TMBIM6, TMCO6, TMEM100, TMEM131L, TMEM143, TMEM176B, TMEM242, TMEM254, TMEM45A, TMEM47, TMEM53, TMEM59L, TMOD1, TMPRSS2, TMPRSS6, TMSB4Y, TMT1A, TNF, TNFRSF17, TNFRSF1A, TNFRSF1B, TNFSF13, TNFSF8, TNS2, TNXB, TOB1, TOB2, TOE1, TOLLIP, TOM1L2, TOX4, TPD52L1, TPK1, TPMT, TPSAB1, TPST2, TPT1, TRAF3IP3, TRANK1, TRAPPC10, TRAPPC8, TREH, TRHR, TRIAP1, TRIB1, TRIM13, TRIM15, TRIM22, TRIM25, TRIM5, TRIM66, TRPC7, TRPV1, TRPV6, TSC22D3, TSKU, TSPAN12, TSPAN31, TSPAN32, TSPAN9, TSPYL1, TSPYL2, TSPYL5, TST, TTC31, TTC38, TTPA, TTPAL, TTR, TUBGCP2, TUT7, TXN2, TXNIP, TXNL4B, UAP1, UBE2D3, UBE2G2, UBE2H, UBE2L6, UBQLN4, UFM1, UFSP2, UGP2, UGT2B15, UGT2B28, UMOD, UNC45A, UNC5C, UPB1, UQCRC2, UROD, USF2, USO1, USP12, USP15, USP53, USP8, USPL1, UTP14C, VAV1, VAV2, VCP, VIPR1, VIPR2, VKORC1, VPS26C, VPS4B, VRTN, VSIG4, VTI1B, VWA7, VWA8, WBP1L, WDR59, WDR7, WFDC1, WNT16, WNT2, WSB1, WSCD2, WWC2, XAF1, XDH, XPA, XPC, XPNPEP3, ZBED1, ZBTB16, ZBTB20, ZBTB38, ZBTB43, ZBTB48, ZC2HC1C, ZC3H13, ZC3H14, ZCCHC2, ZCCHC24, ZCWPW1, ZEB2, ZFAND5, ZFP36, ZFP36L1, ZFPM2, ZFYVE9, ZG16, ZGPAT, ZMYM6, ZNF276, ZNF358, ZNF395, ZNF460, ZNF467, ZNF688, ZNF747, ZNF770, ZNF862, ZNHIT1

Column: 41392_2025_2367_MOESM2_ESM.xlsx-Supplementary_Table_1-Unnamed_19
Genes (44): AASS, ABCC6, ACAT1, ACSM2B, AFM, ALAS1, ANKRD24, APOH, C8B, CD5L, CPB2, CPS1, CYP3A43, CYP3A5, DDTL, F11, F9, FMO3, FMO4, FOLH1, FYN, GCDH, HAGH, HSD17B6, IGFALS, ITIH1, ITM2A, IYD, LIMS2, MASP2, NFIX, PCK2, PEX11G, PLPP1, PON1, RETSAT, SLC10A1, SLC23A2, SLC25A15, SLC27A5, SPP2, TFR2, UPB1, VWA8

Column: 41392_2025_2367_MOESM2_ESM.xlsx-Supplementary_Table_1-Unnamed_20
Genes (7): AFM, C8B, GCDH, IGFALS, ITIH1, MASP2, SPP2

Column: 41392_2025_2367_MOESM2_ESM.xlsx-Supplementary_Table_2-Supplementary_Table_2_DEGs_of_our_RNA-seq_using_3_shNC_vs_3_shTACC3_PLC_PRF_5_cells
Genes (160): AASS, ABHD14A-ACY1, ACBD4, ACSL4, ACSS3, ADAMTSL3, ADM2, AGR2, AHSG, AKNA, AKR1C1, AKR1C2, AKR1C3, ALB, ALDH1L2, ALPK2, APOA2, APOC3, APOL6, AQP4, ARHGAP23, ASGR2, ASNS, ATF3, ATP2B2, BCAR3, BCAT1, BDH1, BSPRY, C5, CCDC152, CDK18, CEBPB, CEBPG, CEP57L1, CFI, CHAC1, CLVS2, COL9A2, COLQ, CREB5, CSF2RA, CT45A8, CTH, CYP4F3, DDC, DDIT3, DDIT4, DOK6, DPYD, DTX4, EXOC3L4, F5, FAM133A, FAM20A, FBLL1, FBXO36, FGG, FRY, GADD45A, GCNA, GPT2, GRB10, GRPEL2, H1-0, HERPUD1, HLF, HMCN2, HNMT, HRK, HSD17B8, HYAL1, INHBE, ISL2, JDP2, KLF15, KNG1, LDHD, LETM2, LHPP, LMO4, LRIG1, LRRC31, LRRC7, LRRC8D, MAT1A, MDFIC, MDP1, METTL27, MGST1, MOGAT3, MTHFD2, MTTP, NEURL3, NGEF, NHSL1, NIPSNAP3B, NKX1-2, NME1-NME2, NMUR1, NOX5, NUPR1, ODAD4, ORM1, OSBPL6, PAQR8, PCED1B, PCK2, PDGFRB, PHEX, PHOSPHO1, PLA2G12B, PLEKHA6, PLIN5, PMAIP1, PSAT1, RAB37, RAB39B, RASA4B, RHEBL1, S100P, SCART1, SCG2, SESN2, SH2B3, SH3BP2, SLC16A4, SLC1A4, SLC22A15, SLC2A2, SLC2A4, SLC30A10, SLC43A1, SLC5A9, SLC7A1, SLC7A11, SLCO2B1, SLCO4C1, STC2, SYNE3, TBC1D3G, TGM2, TIMP3, TLR5, TM4SF4, TMEM79, TNFRSF13C, TNFSF10, TNFSF4, TRIB3, TSPAN7, TUBE1, TXNIP, UGT2B4, ULBP1, VLDLR, ZC3H6, ZFP69B, ZNF674, ZNF711

Column: 41392_2025_2367_MOESM2_ESM.xlsx-Supplementary_Table_2-Unnamed_5
Genes (78): ADAM8, ADM5, AFAP1L2, AGO1, ALPG, ANKLE1, ARHGAP42, ARHGEF10, BDKRB2, BIRC3, BMP7, CA9, CCL2, CD55, CGA, CLTRN, COL3A1, CTAG1B, CXCL5, DACT1, DHRSX, DSC2, DSC3, DUSP4, EID3, EOMES, EPHA3, EVA1B, FAM111A, FAM111B, FHDC1, FOSB, GAGE12G, GARIN1A, GPC4, HSPA1A, HSPA8, ISM2, KRT80, KRTAP3-1, L1CAM, LTB, MMP24, NR2F1, OR2I1, OXCT1, P2RY11, PCDH7, PGM5, POLR2J3, POU3F3, PRICKLE1, PRKG1, PRR35, QRICH2, RGCC, RGPD2, RIMKLA, RIN1, RNF182, RPS10-NUDT3, RYR3, SEPTIN5, SFRP1, SLITRK5, SOX2, SPARC, SPRY2, STXBP5L, SULT1A4, SUSD5, TENT5C, THBS1, TMEM179, UBD, UGT8, UTP14C, VGF
